Source: Rummagene, which extracts columns of genes from supplementary tables. Genes are given as human symbols even where the study used another organism, and not in the table's order.

Genes (13): PARP4, GSK3A, IFIT1, OAS3, PARP14, ISG15, UBE2I, PARP10, CSNK1A1, PARP8, GSK3B, MX1, PARP9
Column: 42003_2024_6130_MOESM7_ESM.xlsx-Supplementary_Figure_2-Supplementary_Figure_2

Paper: PMC11035691
